Gene lists read by software from the paper's tables and supplementary files (Rummagene). Names were converted to human gene symbols, whatever the organism studied; row order is not kept.

Genes (20): SDHA, PDK1, RPLP0, SOD1, SOD2, ACTA2, MMP1, SIRT1, NNMT, NAMPT, COX4I1, COL1A1, NRF1, MT-ND1, CALD1, CNN1, HK2, CD36, TIMP1, PPIA
Column: ACEL-24-e70153-s001.pdf-0-Gene

Paper: PMC12419852
